Paper: PMC3355192
Source: Rummagene, which extracts columns of genes from supplementary tables. Genes are given as human symbols even where the study used another organism, and not in the table's order.

Column: v1.xml-Table_2-Gene_Name
Genes (9): CASP3, CASP4, CASP8, EAF2, IP6K3, NGFR, NTN1, TNFRSF9, YWHAH

Column: v1.xml-Table_3-Gene_Name
Genes (6): ABL1, GADD45G, ITGB3BP, LTA, NME5, PPP2R1B
